Source: Rummagene, which extracts columns of genes from supplementary tables. Genes are given as human symbols even where the study used another organism, and not in the table's order.

Genes (10): A2M GPC3 LGMN LIMCH1 LTBP2 MARCKS PTGDS RGCC SCGB3A1 SELENOP
Column: 41388_2021_2054_MOESM12_ESM.xlsx-SuppTable9_1-Simplified_short_signatures
Caption: simplified signature of 20 genes separated patients into prognostic subgroups (Fig. 5F, Supplementary Fig. **11**)  Supplementary Table 11

Genes (10): CAMK2N1 CHI3L1 COL3A1 CTHRC1 DSG2 FAM3C IFI27 KRT7 MMP11 POSTN
Column: 41388_2021_2054_MOESM12_ESM.xlsx-SuppTable9_1-Unnamed_3
Caption: simplified signature of 20 genes separated patients into prognostic subgroups (Fig. 5F, Supplementary Fig. **11**)  Supplementary Table 11

Paper: PMC8677623 (part 3 of 3)
